Paper: PMC9204003
Source: Rummagene, which extracts columns of genes from supplementary tables. Genes are given as human symbols even where the study used another organism, and not in the table's order.

Column: fonc-12-910678.nxml--Relevant_target_genes
Caption: change in PDAC, molecular mechanisms, and related genes of these circRNAs are summarized in **Table 2**  CircRNAs in PDAC development through EMT regulationADAR1S100pSOX4COL11A1ESRP1ARL4CHOTTIP,RAB11F1P1
Genes (5): ADAR, ARL4C, COL11A1, ESRP1, SOX4
